Gene lists read by software from the paper's tables and supplementary files (Rummagene). Names were converted to human gene symbols, whatever the organism studied; row order is not kept.

Genes (21): COL10A1, COL12A1, COL13A1, COL14A1, COL15A1, COL16A1, COL17A1, COL18A1, COL19A1, COL20A1, COL21A1, COL22A1, COL23A1, COL24A1, COL25A1, COL26A1, COL27A1, COL28A1, COL2A1, COL3A1, COL7A1
Column: main.nxml--Gene_s
Caption: a single Gly residue with another amino acid can lead to severe pathological conditions (**Table 1**)  Inherited collagen disorders involving Gly → X substitutions with their underlying collagen source and clinical features [10], [26], [27], [28], [106], [107], [108], [109], [110], [111], [112]COL1A1, COL1A2COL2A1COL3A1COL4A1, COL4A2, COL4A3, COL4A4, COL4A5, COL4A6COL5A1, COL5A2, COL5A3COL6A1, COL6A2, COL6A3, COL6A5COL7A1COL8A1, COL8A2COL9A1, COL9A2, COL9A3COL10A1COL11A1, COL11A2COL12A1COL13A1COL14A1COL15A1COL16A1COL17A1COL18A1COL19A1COL20A1COL21A1COL22A1COL23A1COL24A1COL25A1COL26A1COL27A1COL28A1

Paper: PMC10765305
